Paper: PMC4442312
Source: Rummagene, which extracts columns of genes from supplementary tables. Genes are given as human symbols even where the study used another organism, and not in the table's order.

Column: elife06496s001.xlsx-Annotation-Gene_Name
Caption: (more than fivefold decrease) changes in H3K9 tri-methylation in cells lacking ORCA (Figure 5B, **Supplementary file 1**)  H3K9me3 ChIP-seq peaks in control and ORCA-depleted samples.DOI: http://dx.doi.org/10.7554/eLife.06496.019
Genes (1357): AAGAB, AAMDC, ABCA12, ABCA13, ABCC1, ABCG2, ABHD2, ACKR3, ACO1, ACOXL, ACTA1, ACTB, ACTL8, ACTN1, ACTN4, ACVR2B, ACYP2, ADA, ADAMTS12, ADAMTS17, ADAMTS3, ADCY1, ADCY2, ADCY3, ADCY8, ADCYAP1, ADGRA1, ADGRB1, ADGRF5, ADH1C, ADK, ADRM1, AEBP2, AFF3, AGO2, AGPAT4, AHCTF1, AHCYL1, AKAIN1, ALCAM, ALDH18A1, ALDH3A2, ALG10, ALG10B, ALPK1, AMIGO2, ANK3, ANKK1, ANKMY1, ANKRD12, ANKRD13D, ANKRD30A, ANKRD30B, ANKRD30BL, ANKRD53, ANO10, ANO3, AP1G1, AP1M1, APBB2, APC, APCDD1, APCDD1L, APOB, APOBEC3B, APPBP2, ARFGAP3, ARFGEF2, ARHGAP23, ARHGAP27, ARHGAP28, ARHGAP29, ARHGAP39, ARHGEF28, ARK2C, ARL4C, ARTN, ASAP1, ASB13, ASB18, ASCC2, ASS1, ATAD3B, ATF7IP, ATF7IP2, ATG4C, ATOSB, ATP1A1, ATP6V1G3, ATRN, AXIN2, B3GLCT, BACH1, BACH2, BAGE, BAIAP3, BANP, BARHL1, BARHL2, BBS9, BCL2L11, BDH1, BDNF, BEND4, BEND5, BEND6, BHLHE40, BLM, BMP5, BMP7, BMS1, BNIP2, BORCS5, BRD7, BRPF3, BRSK2, BUD13, C10orf88, C11orf86, C14orf39, C16orf95, C1GALT1, C1QTNF2, C1QTNF6, C21orf91, C22orf23, C2CD4B, C4orf36, C6, C7, C8orf33, C8orf82, C9orf50, C9orf72, CA8, CACNA1B, CACNA1C, CACNA1I, CACNA2D3, CACNG2, CACUL1, CALM2, CALN1, CAMK2D, CAMK2G, CAMSAP1, CAPN12, CAPN13, CAPSL, CARD11, CARD19, CARTPT, CASKIN1, CASP7, CASZ1, CBFA2T3, CBLN4, CCDC175, CCDC177, CCDC196, CCDC57, CCDC6, CCDC66, CCDC7, CCDC8, CCDC85A, CCL25, CCL4, CD109, CD2, CD300E, CD300LB, CD47, CD55, CDC42EP3, CDC42EP4, CDC50B, CDCP1, CDH11, CDH5, CDH9, CDK13, CDK17, CEBPB, CELA1, CELF2, CELSR3, CENPC, CENPN, CEP112, CEP192, CEP55, CEP72, CETN1, CFAP144, CFAP157, CFAP90, CFAP97D1, CFL1, CHAC2, CHCHD6, CHD1L, CHFR, CHIT1, CHLSN, CHRNA4, CHRNA9, CHST12, CHST3, CIB4, CIMIP1, CKAP2L, CLASP2, CLDN12, CLEC18B, CLEC4C, CLIC4, CLPTM1L, CLTCL1, CMIP, CNBD1, CNR2, CNTN4, CNTN5, COBL, COL14A1, COL21A1, COL22A1, COL23A1, COL5A1, COL6A2, COL6A3, COLEC12, COMMD5, CORT, COX18, COX6A1, CPA5, CPLANE1, CPNE7, CRACDL, CRACR2A, CREB5, CREBL2, CRIM1, CRISPLD2, CRYBB2, CSAD, CSF1, CSNK2A3, CTBP2, CTDP1, CUEDC1, CWC27, CWH43, CXCL13, CYP11B2, CYP1B1, CYP26B1, CYP7B1, CYTH4, DACT1, DBNDD1, DCAF17, DCAF4L2, DCBLD2, DCP1B, DCT, DDX1, DDX18, DDX27, DDX31, DEFB115, DEPDC1, DERA, DERL1, DGKB, DHX32, DKK1, DKK3, DLGAP1, DMAP1, DNAAF1, DNAJC1, DNAL4, DORIP1, DPF1, DPF3, DRGX, DSP, DTHD1, DUSP19, DUSP4, DYNC2H1, DYNLRB2, DYSF, E2F5, EARS2, ECHDC3, ECRG4, EDN2, EDN3, EFCAB3, EFR3A, EGFLAM, EIF1B, EIF2S2, ELFN1, EMID1, EMSY, ENDOV, ENHO, ENO4, ENPP2, EOMES, EPB41L2, EPGN, EPHA8, EPPK1, EPS8L1, EPS8L3, ERC1, ERCC4, ERGIC1, ERICH3, ETAA1, ETV7, EVX1, EXO5, EXOC6, EXT1, EXT2, EYS, F3, F7, FAAH, FABP5, FAF1, FAIM2, FAM135B, FAM163B, FAM209B, FAM20A, FAM20B, FAM20C, FAM234A, FAM91A1, FANCE, FANCL, FANK1, FASLG, FBLN1, FBLN2, FBLN7, FBRSL1, FBXL18, FBXO10, FBXO21, FBXO32, FBXO34, FBXO4, FBXO47, FCHO2, FER1L6, FEZ2, FGD2, FGL2, FKTN, FN3K, FNBP1, FNDC11, FOSL2, FOXD1, FOXE1, FOXK1, FOXN2, FRMD4A, FRMD4B, FRMD6, FRMPD2, FSCB, FSCN1, FSCN2, FST, FSTL5, FTCD, FURIN, FUT8, FXYD4, FXYD5, FZD6, FZD8, FZD9, G3BP1, GAB2, GABRG1, GABRG3, GADD45B, GADL1, GALC, GALNT15, GALNT17, GALNT2, GALR1, GARIN2, GART, GATA6, GCGR, GCNT4, GDNF, GDPD4, GET4, GFRA1, GFRA2, GGT5, GINS2, GLA, GLCCI1, GLI2, GLT1D1, GML, GNAL, GNAS, GNAZ, GNG12, GNG7, GNPDA2, GOLGA4, GOLM1, GOLPH3, GORASP2, GP1BB, GPAM, GPHN, GPR137B, GPR137C, GRAMD2B, GRB10, GREM2, GRIK3, GRIN2B, GRM4, GRTP1, GSDMC, GSDME, GSE1, GSK3B, GSTA4, GSTA5, GSTM5, GSTT2B, GTF2IRD1, GTSF1L, GUCA2A, GYPC, HACD1, HAS2, HCN1, HDIP1, HEMK2, HERC5, HERC6, HERPUD2, HES1, HGF, HHLA1, HIF3A, HIRA, HIVEP3, HK1, HMGB2, HMGCS1, HMGXB4, HMHB1, HNF1B, HNMT, HPCAL1, HPGDS, HRNR, HS1BP3, HS6ST1, HSD17B13, HSD17B3, HSPA2, HSPG2, HTR1B, HTR7, HUNK, ID1, ID4, IER5L, IFI6, IFNK, IGFBP3, IGFBP7, IGFBPL1, IGSF11, IGSF23, IHO1, IL17REL, IL1R1, IL1RAP, IL7, ILDR1, IMPA2, ING5, INKA2, INPP5A, INSIG2, INTS1, IQCH, IRAK1BP1, IRGC, IRX1, IRX2, IRX4, ISX, ITGA11, ITGB3, ITPKC, JADE2, JAGN1, JPH2, JRK, KANK1, KAT6B, KBTBD12, KCNC4, KCNF1, KCNG1, KCNG2, KCNH5, KCNIP1, KCNJ18, KCNJ2, KCNJ3, KCNK17, KCNK3, KCNK9, KCNMA1, KCNQ2, KCNQ4, KDELR2, KDM3A, KHDC1, KHDRBS3, KIAA0586, KIAA1143, KIAA1217, KIAA1671, KIAA1755, KIF1A, KIF1B, KIF25, KIF26B, KIF4B, KIF7, KIR2DS4, KIT, KLF11, KLF17, KLF3, KLHL29, KLRC1, KRABD5, KREMEN1, KRT16, KRTAP11-1, KRTAP19-8, KRTAP24-1, KRTAP4-6, KSR2, L3MBTL4, LACTB, LARP1, LAT, LATS2, LAYN, LBR, LCN15, LCP2, LDLRAD4, LFNG, LGALS3, LHFPL7, LIF, LIMCH1, LIME1, LIMK1, LINGO2, LINGO3, LITAF, LMAN1, LMCD1, LMF1, LMTK1, LONRF2, LPCAT1, LRATD2, LRCOL1, LRFN2, LRIF1, LRP1, LRRC20, LRRC58, LRRC74A, LRRTM1, LRRTM3, LRTM2, LSM14B, LTBP2, LTV1, LY6D, LY6H, LY96, LYNX1, LYPD1, LYZL2, LZTR1, MACROD1, MACROD2, MAD1L1, MAFA, MAP1LC3B2, MAP2K1, MAP2K3, MAP3K4, MAP4K1, MAP4K3, MAPK11, MAPK9, MARCHF10, MARCHF11, MARCO, MAT1A, MAX, MC1R, MC2R, MC3R, MC5R, MCC, MCM5, MDGA1, ME3, MEAK7, MED13, MED30, MEMO1, METTL21A, METTL4, METTL6, MFNG, MGAT4A, MGLL, MICAL2, MICALL2, MICB, MIMS1, MIS18BP1, MISP, MLKL, MLLT10, MLPH, MMEL1, MMUT, MN1, MON2, MPPED1, MRC2, MRNIP, MROH6, MRPL13, MRPL33, MRPS17, MRPS30, MS4A8, MSH6, MSI1, MSI2, MSRB3, MTCH2, MTFMT, MTSS1, MUC2, MUC20, MUC4, MYEOV, MYLK, MYO10, MYO15A, MYO18B, MYOF, MYOM2, N4BP1, NACA2, NAGA, NAPG, NARS2, NAT8, NCK2, NCOR2, NDRG1, NDUFV2, NEURL3, NFAT5, NFATC2, NGF, NIBAN2, NID1, NKD2, NKX2-5, NKX6-2, NMT1, NOD1, NOD2, NOTCH4, NOX5, NPFFR2, NPR3, NPTX1, NPTX2, NRARP, NRBP2, NRG3, NRP1, NRXN1, NSMCE2, NSMF, NT5M, NTPCR, NUDT19, NUMB, NUP160, NUP210, NUP35, NUPR2, NXPE4, NXPH3, OCA2, OCSTAMP, OGFRL1, OR10V1, OR11H12, OR11H2, OR13C9, OR2AT4, OR4A47, OR5AK2, OR5B3, ORM1, OSGIN1, OSMR, OSR2, OTX2, OXCT1, OXR1, P2RX7, PACSIN1, PAG1, PAPOLG, PARN, PARP11, PARP16, PARVG, PCDH15, PCDH7, PCDHGA11, PCDHGA8, PCID2, PCMT1, PCMTD2, PCNX1, PDCD6, PDE1C, PDE2A, PDGFB, PDGFRA, PDHA2, PDRG1, PDYN, PDZD2, PFN4, PGR, PHACTR3, PHETA1, PHF21B, PHF3, PHLDA2, PHOX2A, PHOX2B, PIP5K1C, PITPNC1, PJA2, PKDCC, PKHD1, PLA2G12B, PLA2G2A, PLA2G4A, PLB1, PLBD1, PLEC, PLEKHG4B, PLGLB2, PLPP1, PLPP2, PLXNA1, PMEPA1, PMS2, PODN, PODXL, POGZ, POP4, POTEA, POU5F1B, PPA1, PPARGC1B, PPIG, PPM1B, PPM1E, PPM1F, PPM1K, PPP1R15B, PPP1R3G, PPP2R2B, PPP2R5E, PPP4R1, PREX1, PRIM2, PRKAR1B, PRKCE, PRKCH, PRMT8, PRNP, PROM2, PROP1, PRPH2, PRR11, PRR15, PRRC2B, PRSS22, PRXL2C, PSD4, PSMB1, PSMG2, PTCD2, PTGDR, PTGER4, PTK2, PTPDC1, PTPN2, PTPN23, PTPN4, PTPRM, PUF60, PXDNL, QTGAL, RAB12, RAB22A, RAB3B, RAB40B, RABGEF1, RAD51B, RADIL, RALYL, RAMP1, RANBP17, RAPGEF1, RARB, RASD1, RASD2, RASL11B, RASSF10, RAX, RBAK, RBM19, RBM44, RBMS3, RBMXL2, RDH12, REG3G, RESF1, REV1, RFLNA, RFX8, RGS1, RGS6, RHOBTB1, RIMS2, RIPK2, RIPOR3, RLF, RND3, RNF130, RNF213, RNMT, ROCK1, ROPN1B, RPL10L, RPL13, RPS29, RPTOR, RRAS2, RRBP1, RRP15, RSF1, RTL10, RTN1, RTN4, RUFY4, RUNX3, RUSC2, RXFP3, RXRA, SACK1F, SAE1, SALL3, SAMD12, SAMD4A, SARAF, SAYSD1, SCAF11, SCAND3, SCARB1, SCFD2, SCMH1, SDC3, SDHAF3, SDHB, SDK1, SDK2, SDR42E1, SEC14L1, SEH1L, SEL1L, SELENOM, SEMA3C, SEMA4F, SEMA5A, SEMA5B, SESN3, SGPP1, SH2D4B, SH3BP5, SH3RF3, SHB, SHISA3, SIK2, SIPA1L3, SKOR1, SKP2, SLC13A3, SLC1A3, SLC22A3, SLC25A24, SLC25A51, SLC29A4, SLC2A12, SLC30A8, SLC35D3, SLC35F4, SLC36A3, SLC38A6, SLC38A8, SLC39A11, SLC39A4, SLC44A3, SLC5A3, SLC66A1, SLC66A2, SLC6A3, SLC9A1, SLCO2A1, SLF1, SLFN12L, SLFNL1, SMAD4, SMAD6, SMAP1, SMAP2, SMCHD1, SMIM14, SMIM15, SMOC2, SMYD3, SNCAIP, SNRPE, SNTB1, SNX16, SNX20, SOCS1, SOCS5, SOST, SOX1, SOX11, SOX9, SPACA7, SPATA18, SPECC1L, SPESP1, SPIN4, SPINK2, SPINK5, SPINT4, SPIRE1, SPMIP3, SPMIP7, SPMIP9, SPP2, SPRED2, SPRY3, SPTB, SQOR, SQSTM1, SRD5A2, SRD5A3, SREK1, SRPK1, SRRM4, SRSF6, SSTR5, ST3GAL1, ST3GAL3, ST6GALNAC1, ST6GALNAC6, ST8SIA1, STARD3NL, STK3, STMN1, STX16, STX17, STX19, STXBP3, STYK1, SUGCT, SULF2, SUMO1, SUN5, SYN3, SYT15, SYT16, SYT6, TAF1B, TAF1L, TAF4, TAF7, TAFA5, TANC1, TANC2, TARM1, TAS2R1, TASOR, TBC1D1, TBC1D2, TBC1D22A, TBC1D8, TBCD, TBX1, TBX2, TBX20, TBX4, TCF12, TCF15, TCF25, TCF4, TCF7L2, TCHH, TCOF1, TDRD10, TDRD12, TECRL, TECTB, TEK, TENM4, TENT5B, TERT, TEX2, TEX29, TFAM, TFAP2C, TFDP1, TG, TGFA, TGM6, THAP5, THBS2, THBS4, TIAM1, TICRR, TIE1, TIGD2, TIGD7, TINCR, TJP1, TLCD4-RWDD3, TLE3, TLE4, TLN2, TLR5, TMEM114, TMEM156, TMEM17, TMEM177, TMEM178A, TMEM182, TMEM185B, TMEM26, TMEM52, TMEM87A, TMEM87B, TMEM8B, TMPRSS5, TNFRSF11B, TNFRSF1A, TNIP1, TNKS, TNRC18, TNRC6B, TNS1, TNS4, TOE1, TOP1MT, TOPAZ1, TOX, TP53, TP53TG3, TP53TG3B, TPPP, TPST1, TPTE, TRABD2B, TRAK2, TRAPPC9, TRHR, TRIB1, TRIM45, TRIM9, TRIO, TRMT5, TRPC4AP, TRPM4, TSN, TSNARE1, TSPAN3, TSSK1B, TTC28, TTI1, TUBGCP5, TUG1, TULP4, TUT4, TWSG1, TXNDC2, TYMS, UBE2E2, UBE3D, UBIAD1, UBR4, UBTD2, UCK1, ULBP1, UNC13B, UNCX, UPP2, UQCRFS1, URGCP, URI1, UROD, USP42, VAC14, VANGL1, VAPB, VASH1, VEZF1, VMP1, VPS37D, VSTM2B, VWC2, WASF2, WDR18, WDR33, WDR89, WFDC1, WNT2B, WNT3, WNT7A, WWC1, XPO1, YBX3, YTHDC2, ZAP70, ZAR1, ZBED4, ZBTB10, ZBTB20, ZC3H18, ZC3H6, ZC3H8, ZCCHC7, ZDHHC7, ZEB1, ZFAND3, ZFAT, ZFHX3, ZFP1, ZFP2, ZFP28, ZFP30, ZFP36L1, ZFP36L2, ZFP41, ZFP64, ZFP69, ZFP69B, ZFP82, ZFP90, ZFTRAF1, ZG16B, ZHX2, ZIK1, ZKSCAN7, ZMIZ2, ZMYND8, ZNF10, ZNF112, ZNF12, ZNF121, ZNF134, ZNF135, ZNF140, ZNF155, ZNF16, ZNF180, ZNF184, ZNF189, ZNF195, ZNF2, ZNF221, ZNF226, ZNF229, ZNF23, ZNF232, ZNF239, ZNF250, ZNF251, ZNF256, ZNF26, ZNF260, ZNF263, ZNF268, ZNF273, ZNF274, ZNF28, ZNF280B, ZNF283, ZNF286A, ZNF3, ZNF317, ZNF334, ZNF33B, ZNF34, ZNF345, ZNF347, ZNF350, ZNF354C, ZNF365, ZNF366, ZNF383, ZNF404, ZNF420, ZNF426, ZNF432, ZNF433, ZNF436, ZNF438, ZNF445, ZNF454, ZNF461, ZNF469, ZNF480, ZNF484, ZNF485, ZNF487, ZNF500, ZNF510, ZNF512, ZNF514, ZNF518A, ZNF519, ZNF527, ZNF529, ZNF536, ZNF540, ZNF544, ZNF551, ZNF558, ZNF564, ZNF565, ZNF566, ZNF567, ZNF569, ZNF573, ZNF578, ZNF582, ZNF585A, ZNF586, ZNF594, ZNF600, ZNF605, ZNF606, ZNF608, ZNF610, ZNF613, ZNF614, ZNF623, ZNF649, ZNF669, ZNF678, ZNF680, ZNF684, ZNF695, ZNF7, ZNF701, ZNF704, ZNF707, ZNF710, ZNF716, ZNF717, ZNF718, ZNF727, ZNF735, ZNF736, ZNF74, ZNF750, ZNF75A, ZNF778, ZNF780B, ZNF790, ZNF791, ZNF792, ZNF793, ZNF8, ZNF808, ZNF814, ZNF829, ZNF83, ZNF831, ZNF84, ZNF841, ZNF850, ZNF853, ZNF860, ZNF875, ZNF92, ZNRF1, ZSCAN18, ZSCAN31, ZSWIM5
